Source: Rummagene, which extracts columns of genes from supplementary tables. Genes are given as human symbols even where the study used another organism, and not in the table's order.

Genes (629): AAK1 AASDH AATF ABCA5 ABCC3 ABHD2 ABHD5 ABHD6 ABITRAM ABO ABTB2 ACADVL ACSL4 ACTB ACTG1 ACTR2 ACTR3 ADAMTS6 ADM AFF2 AFF4 AHI1 ALCAM ALDH3A2 ALG14 AMBRA1 ANAPC16 ANKRD10 ANKRD30BL ANKRD52 ANKRD55 ANXA2 ANXA5 AOPEP APBB2 APOC1 APOE APOO APPL2 AREG ARHGAP24 ARHGAP42 ARHGEF26 ARHGEF28 ARIH2 ARL6IP4 ASAP1 ASCC3 ATOSA ATP11A ATP1A1 ATP2A2 ATP2B4 ATP2C1 ATP5MG ATPSCKMT ATR ATRNL1 ATXN2L AVPI1 BAIAP2L1 BBLN BCAR1 BCAR3 BEX3 BIRC2 BLTP1 BLTP2 BLTP3B BMERB1 BMPR1B BTC C11orf96 C12orf75 C1orf122 C1orf141 C6orf132 C6orf89 CACNA2D1 CAMSAP2 CAPN7 CAT CBLB CCDC134 CCDC200 CCDC69 CCDC90B CCDC91 CCN5 CCNJL CCT4 CCT5 CD47 CD63 CDC14B CDH2 CDIN1 CDK5RAP2 CEACAM1 CEBPB CEBPD CELA3B CELF1 CENATAC CEP43 CEP85L CERT1 CFAP20DC CFAP44 CFLAR CHCHD2 CHCHD3 CHD7 CHST11 CHST7 CHSY3 CIAO2B CILK1 CLTC CMAS CMTM8 CNST COL19A1 COL4A1 COL4A2 COMT COP1 COX4I1 COXFA4 CPE CPEB4 CRADD CREBZF CRPPA CSGALNACT1 CSMD3 CSNK1A1 CSRNP3 CSTPP1 CTNNAL1 CTNNB1 CXCL17 CYB5R3 CYP11A1 CYP19A1 CYP2W1 CYRIB DAP3 DARS1 DCAF10 DCAF8L2 DCTD DDIT4 DDX21 DDX5 DENND2B DHCR24 DHX29 DLG5 DNAAF9 DNAH14 DNAJC1 DOK5 DOP1A DPYSL3 DRC2 DUSP16 DYNC2I1 DYNLL1 E2F3 ECHDC1 EDEM3 EDF1 EEF2 EEIG2 EID1 EIF3E EIF4G3 ELMOD2 ELP1 ENAH EPB41L1 EPB41L2 EPRS1 ERBIN ERMP1 ETNK1 EVI5 EXOG FAM13B FAM163A FASTKD1 FBXO38 FBXW11 FDPS FDX1 FDXR FHIP2A FHOD3 FLNB FLRT2 FOCAD FOXL2 FOXO1 FRMD6 FRYL FTH1 FZD4 G0S2 GADD45G GALNT2 GAPDH GARRE1 GASK1B GCLC GJA1 GLDN GLIPR1 GLRX GLS GNLY GOLM2 GPAT4 GPATCH2 GPC6 GPR75-ASB3 GRAMD1B GRAMD2B GRB14 GRK4 GRK5 GSK3B GSTA1 GSTA4 GSTP1 GSTT2B H2AC6 H3-3B HACD3 HDAC8 HECW2 HERC2 HIF1A HMGCR HMGCS1 HMGN1 HMGN3 HNRNPC HNRNPH1 HP1BP3 HSD11B1 HSD17B1 HSD17B12 HSD17B4 HSD3B2 HSPA1A HSPG2 HTRA3 HUWE1 HYCC2 IARS1 IBTK ID4 IDH1 IFT25 IGFBP7 IL6ST ILRUN INHA INHBA INSYN2A INTS6 IREB2 IRS1 ITGA2 ITPR1 ITPR2 JADE1 JAKMIP2 JCAD KCNJ16 KCNK3 KCTD13 KDM3A KDM4C KIAA1217 KIAA1958 KIF21A KIF5B KIFBP KLHL3 KLHL4 KRABD5 KSR1 KTN1 L3MBTL4 LAMA1 LARS1 LCN12 LDLR LEPROTL1 LGALS1 LGALS12 LGR4 LIMCH1 LINGO1 LIPE LPP LRATD1 LRP4 LRRC37A3 LRRC8B LRRFIP2 LTA4H MACROH2A1 MAML2 MAN2A1 MAP3K13 MAP3K5 MAPK4 MAPK8 MARCHF3 MARCHF5 MARCHF6 MARCHF7 MARCHF8 MAST2 MBOAT7 MEGF9 METAP2 MFHAS1 MGAT5 MGST1 MKLN1 MLH3 MPHOSPH6 MRAP MRO MRTFA MRTFB MSI2 MSMO1 MT-ND1 MT-ND3 MT2A MTARC2 MTMR2 MYL12A MYL12B MYL6 MYL9 N4BP2L2 NABP1 NAT9 NBAS NBDY NCAM2 NCLN NDFIP1 NEBL NF1 NHLRC2 NHLRC3 NIT1 NLK NME3 NME4 NPAS2 NPR3 NPTX2 NR5A2 NRDC NSF NUCKS1 NUFIP2 NUP42 OBSL1 OLA1 OOEP OSBPL6 OSMR OST4 P3H2 P4HB PABIR3 PABPN1 PALS1 PAM PAPPA PAPSS2 PARM1 PARP4 PARP8 PBRM1 PBX1 PCLO PCNX1 PDE4DIP PDE7B PDE8A PDGFC PDLIM5 PDZD8 PGAP6 PGP PGRMC2 PHACTR2 PHF10 PHYKPL PID1 PIK3R1 PLAAT3 PLAAT5 PLAGL1 PLEKHA7 PLGRKT PLXDC2 PNKP POSTN PPHLN1 PPIE PPM1K PRKAR1A PRKAR2B PRKCA PRKD1 PRLR PRPF8 PSAP PSD3 PSG8 PSTPIP2 PTBP3 PTPN7 PTPRG PTS PTTG1IP PUS7L R3HDM1 RAB11FIP2 RAB11FIP3 RAB20 RAB28 RAB31 RACK1 RANBP17 RAPGEF4 RARS1 RASAL2 RASSF8 RBIS RBM47 RBP1 RCBTB1 RCHY1 RDX RELCH RESF1 RGL3 RGN RHBDD1 RHEB RHOBTB3 RIC1 RIGI RIMS2 RLN2 RMDN2 RNASEH2C RNF144A RO60 ROR1 RUNX1 RUNX2 RUVBL1 S100A11 S100A13 S100A16 S100A6 SAT1 SAT2 SCAP SCARB1 SCD5 SCFD2 SCN9A SCRN3 SEC11A SEMA3A SEPTIN11 SEPTIN7 SEPTIN9 SERF2 SF1 SFXN5 SH3D19 SH3GL3 SHOC1 SIK3 SIMC1 SIPA1L1 SKIC3 SKIC8 SLC1A3 SLC23A2 SLC25A13 SLC25A37 SLC26A2 SLC28A3 SLC2A14 SLC30A7 SLC30A9 SLC35B4 SLC40A1 SLC46A3 SLC47A1 SLC9A7 SMAD3 SMARCA1 SMCO4 SMYD2 SOCS5 SON SORBS2 SPARC SPHKAP SPRED1 SREBF2 SRPK2 SRSF6 SRSF7 ST3GAL5 ST7 ST8SIA1 STAR STK17B STK4 STON1-GTF2A1L STPG2 SUPT20H SUPT3H SURF4 SUSD1 SUSD4 TAF1D TAFA2 TAGLN TAOK3 TARS1 TARS3 TASOR TASOR2 TBC1D32 TBC1D5 TBK1 TBL1X TCAF1 TENM3 TENT2 TFPI TGFBR3 TIMM23B TIMP1 TIPRL TJP1 TLE5 TMEM135 TMEM150C TMEM164 TMEM229B TMEM245 TMSB10 TMSB4X TNS3 TPST1 TPT1 TRAPPC9 TRIM73 TRPM7 TRUB1 TSHZ2 TSPAN12 TTC14 TULP4 TVP23A TXN2 TXNRD1 TXNRD3 ULK4 UQCC5 UQCR10 UQCRC2 USP15 USP32 USP39 USP48 USP6NL USPL1 VAPA VCP VEGFA VEZT WASF1 WASHC1 WDR11 WDR44 WWC2 XKR6 XPO5 XYLT1 YAP1 YARS1 YTHDC2 ZBTB38 ZC3H12C ZC3HAV1 ZDHHC19 ZFAND5 ZFTRAF1 ZMIZ1 ZMYM4 ZNF160 ZNF213 ZNF429 ZNF431 ZNF862 ZNF875 ZNF90 ZNG1E
Column: ACEL-25-e70288-s001.xlsx-Young_vs_Prepub_up_DEG-GC_CYP19A1

Genes (629): ABCD4 ABHD3 ACACA ACIN1 ACSL3 ACSS1 ACTB ACTG1 ACTR3 ACVR1B ADAM23 ADAM9 ADAMTS12 ADCY3 ADGRL2 AEBP2 AFF2 AGL AHDC1 AKAP7 AMBRA1 AMFR AMMECR1 ANAPC16 ANKRD11 ANKRD13D ANKRD17 ANKRD50 ANPEP ANXA6 AOPEP APBB2 APOC1 APOE APOO APP APTX ARHGAP17 ARHGAP18 ARHGAP5 ARHGEF26 ARID1B ARL17B ARL6IP4 ARPC3 ASCC3 ASPA ATG5 ATOSA ATP2B1 ATP5F1C ATP5F1E ATP5MG ATP6V1C1 ATP6V1G1 ATR ATRX ATXN2L B4GALT5 BACE2 BAG3 BAIAP2L1 BANP BAZ2A BEX3 BHMT2 BIN3 BLTP1 BNIP3 BNIP3L BPNT2 BRD4 BRWD1 BTBD3 C11orf96 C1R C2CD2 CACNA2D1 CACYBP CALB2 CAMKMT CASK CASTOR2 CCBE1 CCDC126 CCDC200 CCDC6 CCDC69 CCDC88A CCN5 CCNI CCT3 CCT4 CCT5 CD99 CDC27 CDIN1 CDK6 CDK8 CEBPB CEBPD CENATAC CEP290 CEP43 CERT1 CFAP20DC CFL1 CFLAR CHCHD2 CHCHD3 CHFR CHN1 CHORDC1 CHST11 CILK1 CITED2 CLASRP CLK1 CMTM8 CNN3 COBLL1 COL19A1 COPA COX4I1 COX6C COXFA4 CPEB4 CRACD CRK CROCC CRPPA CSMD1 CSNK1A1 CSNK2A1 CST3 CSTPP1 CTIF CYB5A CYB5B CYB5R3 CYP11A1 CYP17A1 CYP39A1 CYRIB DAP3 DARS1 DCAF5 DDHD1 DDIT4 DENND1A DENND2B DENND5A DHCR24 DHFR DNAAF9 DNAJA1 DNAJB1 DNAJB6 DOCK10 DOP1A DYNC2I1 DYNLL1 DYRK1A EDEM3 EEF1B2 EEF1D EEF2 EEIG2 EFEMP1 EID1 EIF3A EIF4E EIF4G3 EIF5 ELAVL1 ELOVL5 ENAH ENO1 ENOX1 EPS8 ERBIN ESF1 ETNK1 EVI5 EXOC1 EXOC5 EZR FAM20B FANK1 FDX1 FDXR FHIP2A FHIT FLOT1 FLRT2 FRMPD4 FRRS1 FTL FXR1 FYRD1 GABPB1 GAPDH GASK1B GCLC GHR GIPC2 GJA1 GNAS GNG12 GOLM2 GPBP1 GPBP1L1 GPHN GRAMD1B GRID2 GRK4 GSK3B GSTA4 GTF2I GTF3C3 H2AC6 H3-3B HERC2 HERC4 HEXD HHIP HIBCH HIF1A HIKESHI HMGCR HNRNPH1 HNRNPK HP1BP3 HPRT1 HSD17B12 HSD17B6 HSD3B2 HSP90AA1 HSP90AB1 HSPA1A HSPA1B HSPA4 HSPA4L HSPA8 HSPB1 HSPD1 HSPE1-MOB4 HSPG2 HSPH1 HYCC2 IARS1 IFT25 IGF2R IGFBP2 IGFBP7 IL6ST ILRUN INO80D INSL3 INSR INTS6 INTS7 IRAK3 IRS2 ITGA1 ITPRID2 ITSN2 IWS1 JAM3 KANSL1 KCNQ1 KDM2A KDM3A KDM4C KDM5A KIF2A KIF5B KLHL4 KPNA5 KTN1 LAPTM4A LARP4 LARP7 LARS1 LDHB LDLR LENG8 LEPR LIMS1 LINGO1 LRP4 LRRC37A3 LRRC58 LYN LYPLA1 MACROH2A1 MAP2K4 MAP2K5 MAP3K15 MAP3K5 MAP7 MARCHF5 MARCHF6 MARCHF7 MARCHF8 MARK3 MARK4 MATCAP2 MBOAT7 MCU ME1 MECOM MED13 MED25 MERTK MGST1 MIB1 MIMS1 MKLN1 MMP16 MORF4L2 MRPS6 MRTFA MRTFB MSMO1 MT-ATP6 MT-CO1 MT-CO2 MT-CO3 MT-CYB MT-ND1 MT-ND2 MT-ND3 MT-ND4 MT-ND4L MT-ND5 MT2A MTARC2 MTCH1 MXRA7 MYL12A MYL12B MYL6 MYL9 N4BP2L2 NAA16 NADK NAIP NALF1 NBAS NBEAL1 NBPF1 NCAM1 NCLN NCOA7 NDFIP2 NDUFS1 NDUFV1 NECTIN3 NEK10 NEK7 NETO2 NF1 NFAT5 NFATC2IP NHS NLK NME3 NOL8 NOP56 NOP58 NOVA1 NOX5 NPAS2 NPEPPS NPIPB5 NR5A1 NREP NRP1 NSF NUCB1 NUFIP2 NUPR1 NXPE3 OAF OAT OLA1 OOEP OPA1 OSBPL1A OSBPL3 OSBPL6 P3H2 P4HA1 P4HB PABIR2 PABIR3 PALMD PANK3 PAPOLA PAPSS2 PARG PCID2 PCSK6 PDIA6 PDPK1 PDPR PDS5A PDS5B PDZRN4 PEAK1 PEBP1 PGK1 PGRMC1 PHF3 PIEZO2 PIK3C3 PIK3CA PITPNB PLAGL1 PLBD2 PLCG2 PLEKHA7 PLOD1 PNISR PNRC1 POM121C PPA2 PPHLN1 PPIA PPM1H PPP2R1A PPP3CA PPP4R2 PRDX6 PRKAR1A PRKCA PRKD1 PROX1 PRPS2 PRR14L PSAP PSD3 PTBP3 PTCH2 PTGES3 PTMS PTPN14 PTPN20 PTPRG PWWP3B PXK QKI RAB14 RAB30 RAB31 RAB9A RAD23B RALGPS2 RANGAP1 RAPGEF4 RARS1 RASGEF1B RBAK-RBAKDN RBBP6 RBM14-RBM4 RBM47 RBP1 RBPMS RC3H1 RCBTB1 RCC2 RDX RELCH REPS2 RESF1 REXO5 RHOBTB3 RLF RMDN2 RMND5A RNF10 RNF145 RNF152 ROBO2 ROCK1 RSF1 RTL9 RYBP S100A13 S100A16 S100A6 SAMD3 SAMTOR SAT2 SCAF11 SCAF4 SCARB1 SCUBE1 SDCBP SEM1 SEMA3A SEPTIN7 SEPTIN9 SERF2 SERPINH1 SESN3 SHOC1 SIMC1 SIPA1L1 SKIC3 SLC25A37 SLC25A6 SLC26A3 SLC2A13 SLX4IP SMC4 SMC6 SMG1 SNAP23 SNX25 SNX3 SOAT1 SOCS5 SOD1 SORBS2 SPARC SQSTM1 SRSF6 ST13 ST7 STARD13 STEAP1B STIP1 STK3 STON1-GTF2A1L SUGT1 SUPT20H SUZ12 TAF15 TAGLN TANC1 TAOK3 TASOR TASOR2 TBC1D19 TBC1D5 TBX3 TCAF1 TCEAL4 TCEAL9 TCF20 TENT4B TGFBR3 TIMM23B TIMP1 TJP1 TLE5 TMBIM6 TMEM123 TMEM181 TMSB10 TMSB4X TNIK TOM1L2 TPI1 TPT1 TRA2A TRAM2 TRIM26 TRIM56 TRPM7 TRUB1 TSC22D3 TSHZ2 TTBK2 TULP4 TXN2 TXNRD1 UBA1 UBA2 UBB UBC UBE2B UBE2D3 UBE2G2 UBE2H UBXN7 UGP2 UQCC5 USP32 USP39 USP47 USPL1 VAPA VCAM1 VPS13B WAC WASHC1 WDFY2 WDR6 WHRN WIPF3 WNK3 XPO1 XPO5 YAF2 YARS1 YBX1 YPEL2 YTHDF2 YWHAG YY1 ZC3H12C ZCCHC7 ZEB2 ZFAND3 ZFYVE28 ZMYM4 ZNF100 ZNF160 ZNF292 ZNF608 ZNF638 ZNF680 ZNF83 ZNF862 ZNF875 ZNF90
Column: ACEL-25-e70288-s001.xlsx-Young_vs_Prepub_up_DEG-TC_STAR

Genes (624): AAK1 ABCB1 ABCG1 ABHD3 ABLIM1 ACER2 ACTB ACTN1 ADAM10 ADAM9 ADGRF5 ADGRL2 AEBP2 AFF1 AGPAT5 AHCTF1 AHSA1 AK3 AKT3 AMBRA1 ANAPC16 ANGPT2 ANKRD10 ANKRD11 ANKRD12 ANKRD17 ANKRD44 ANKS1A ANO2 AOPEP AP3S1 APLP2 APOE APOO APP APPBP2 AQP1 ARAP3 ARF1 ARHGAP17 ARHGAP26 ARHGAP5 ARHGEF12 ARHGEF7 ARID1B ARID4B ARID5B ARL15 ARL17B ASAP1 ASAP2 ATF2 ATN1 ATOSA ATP11A ATP11C ATP2C1 ATRX AZIN1 BACE2 BAG3 BAIAP2L1 BANP BAZ1B BAZ2B BLTP1 BMERB1 BMP6 BNIP2 BRD4 BRWD1 C17orf67 CACYBP CAMK2D CANX CAPZA2 CAPZB CAVIN1 CBFB CBLB CCDC50 CCN2 CCNG2 CCNI CCNY CCT3 CCT4 CD55 CD93 CDH2 CDR2 CEBPD CELF1 CEP112 CEP350 CERS6 CERT1 CFAP161 CHCHD3 CHD7 CHORDC1 CHST15 CHSY1 CLASP1 CLDN5 CLIC2 CLIC4 CLIP2 CLK1 CMIP CNKSR3 CNN3 CNOT2 CNOT6L CNST CNTNAP3B COL19A1 COL4A2 CPNE8 CPXM2 CREBBP CREBRF CREM CRIM1 CSMD1 CSNK1A1 CTTNBP2 CTTNBP2NL CUX1 CWF19L2 CYRIB CYTH1 DAAM1 DACH1 DARS1 DCAF5 DEAF1 DGKE DGKH DHFR DIP2B DIPK2B DNAAF9 DNAJA1 DNAJA4 DNAJB1 DNAJB6 DOCK4 DOCK6 DOCK9 DYNC2I1 DYRK1A DYSF EEF1D EEF2 EFNB2 EGFL7 EGLN1 EIF4E EIF4G3 ELK4 ELOVL5 EMSY ENG ENTREP1 EPAS1 EPB41L4A ERBIN ETNK1 EXOC5 EXOC6 FAM219A FAM241A FGFR1 FGFR1OP2 FLT1 FMNL2 FNDC3B FOSL2 FOXN3 FOXP1 FRYL FSTL1 FXR1 FYN FZD4 G3BP1 GABPB1 GALNT18 GAPDH GARRE1 GASK1B GBE1 GIPC2 GJA1 GKAP1 GNAQ GNAS GNB1 GNG12 GOLM2 GOLPH3 GPBP1 GPHN GPX3 GRAMD1B GRK5 GSK3B GSN GTF2I H3-3B HELZ HERC2 HERC4 HIBCH HIF1A HIVEP2 HMBOX1 HMCN1 HNRNPU HP1BP3 HSD17B12 HSP90AA1 HSP90AB1 HSPA1A HSPA1B HSPA4 HSPA4L HSPA6 HSPA8 HSPA9 HSPB1 HSPD1 HSPE1-MOB4 HSPH1 HYCC2 IFITM2 IGFBP4 IGFBP5 IL3RA IL4R INO80D INPP5D INSR INTS6 IQCJ-SCHIP1 IRF2BP2 ITGA5 ITGAV ITGB1 ITGB5 ITPRID2 ITPRIP ITSN2 IVNS1ABP IWS1 JAM3 KANSL1 KAT6A KCNQ1 KCTD12 KDM2A KDM4C KDM5A KHDRBS1 KIAA1217 KIAA1549 KIF13B KIF5B KLHL24 KMT2C KTN1 LAMA5 LAPTM4A LARP4 LARS1 LCORL LDB2 LENG8 LEPR LGALS1 LHFPL6 LINGO1 LPCAT2 LRCH1 LRRC37A3 LSM14A LYST MACF1 MAGI1 MAGI3 MAN1A1 MAP1LC3B MAPK1IP1L MARCHF3 MARCHF6 MARCHF7 MARCKS MARK3 MAST4 MBNL1 MBNL2 MBOAT7 MCF2L MCTP1 MCU MECOM MED13 MED13L MEF2C MERTK MIB1 MID1 MIDEAS MKLN1 MLKL MLLT6 MMP16 MOSMO MPDZ MRC1 MRPS6 MRTFA MRTFB MSN MT-ATP6 MT-CO1 MT-CO2 MT-CO3 MT-CYB MT-ND1 MT-ND2 MT-ND3 MT-ND4 MT-ND4L MT-ND5 MTMR10 MYO1D MYO1E MYO9B MYOF N4BP2L2 NAA16 NAA50 NAIP NBDY NBEAL1 NCOA7 NDRG1 NECTIN2 NEDD4 NEDD4L NEDD9 NFAT5 NFATC2IP NFATC3 NFIB NFKBIA NIPBL NLK NMT2 NNMT NOP58 NPAS2 NPEPPS NPNT NPTN NR2C2 NREP NRIP1 NSD2 NT5C2 NUCB1 NUDC NUFIP2 NXN OOEP OPA1 OSBPL1A OSBPL3 OSMR P4HA1 P4HA2 PACS1 PAPOLA PARVB PCDH17 PCF11 PDE4B PDE4D PDE7B PDE8A PDIA6 PDS5A PDS5B PELI1 PGK1 PGS1 PHF10 PHIP PICALM PIK3CA PIKFYVE PIP5K1C PITPNB PKP4 PLCB1 PLCG2 PLCXD3 PLEKHA1 PLEKHA7 PLEKHG1 PLOD2 PLSCR4 PLXNA2 PNISR PPA2 PPARG PPM1F PPP2CB PPP2R5A PPP4R2 PPP6R3 PREP PRKAR1A PRKD1 PRKD2 PRRC2C PSAP PTGES3 PTMS PTPRE PTPRM PUM1 PXN QKI RAB11FIP3 RAB21 RAB3GAP1 RAC1 RAD21 RAI1 RAI14 RALGAPA2 RALGPS2 RANGAP1 RAPGEF1 RAPGEF2 RAPGEF4 RAPGEF5 RASGEF1B RASGRP3 RASIP1 RBBP6 RBPMS RELCH RESF1 RFX3 RGL1 RIMKLB RNF10 RNF145 RNF216 RNF217 RNF4 ROCK1 ROCK2 RP1 RPGR RSBN1L RTN4 RYBP SAMD12 SASH1 SCARB1 SDCBP SECISBP2L SEM1 SEPTIN10 SEPTIN7 SERPINH1 SESN3 SETD5 SFMBT2 SH3BGRL2 SH3KBP1 SIK3 SIPA1L3 SKIC3 SLC22A23 SLC25A32 SLC25A37 SLC26A3 SLC39A14 SLC7A1 SLC7A5 SLCO2A1 SMAD5 SMAD9 SMARCA2 SMARCC1 SMG1 SNAP23 SNX25 SNX3 SOCS5 SOD1 SORBS1 SOS1 SPARC SPATS2L SPEN SPRY1 SQSTM1 SRGAP1 SRGAP2 SRGAP2B SSH1 ST13 ST3GAL1 ST3GAL6 ST6GAL1 ST6GALNAC3 ST7 STAG1 STARD13 STAT3 STEAP1B STIP1 STK10 STK3 STK38L STOM SUGT1 SUZ12 SYNE2 TACC1 TANC1 TAOK1 TASOR TASOR2 TBC1D15 TBC1D5 TCAF2 TCEAL9 TCF4 TDRD10 TEAD1 TENT4A TENT4B TIAM1 TIMP1 TIMP3 TJP1 TLE5 TMBIM6 TMCC3 TMEM181 TMEM184B TMEM243 TMEM255B TMEM65 TMEM87B TMTC1 TMTC2 TNFRSF10B TNRC6B TOR1AIP2 TPST2 TPTEP2-CSNK1E TRA2A TRAM2 TRIM2 TRIM56 TRIP11 TRPM7 TSC22D1 TSC22D3 TSHZ1 TTBK2 TTLL5 TULP4 TXNRD1 UBA2 UBC UBE2B UBE2D3 UBE2H UBL3 UBQLN1 UGCG USP13 USP34 USP53 USPL1 VWF WAC WNK1 WWTR1 XPO1 XPO5 XRN2 YPEL2 YWHAG YY1 ZBTB1 ZBTB44 ZC3HAV1 ZCCHC14 ZCCHC2 ZEB1 ZFAND3 ZFP36L1 ZFYVE28 ZMYM4 ZMYND11 ZNF106 ZNF160 ZNF292 ZNF385D ZNF638 ZNF800 ZNF83 ZRANB1
Column: ACEL-25-e70288-s001.xlsx-Young_vs_Prepub_up_DEG-EDC_VWF

Genes (320): AAK1 ABCD4 ABHD3 ACER2 ADAM9 AEBP2 AFF1 AHCTF1 AKT3 AMBRA1 ANAPC16 ANGPT2 ANKRD10 ANKRD11 ANKRD12 AOPEP APOE APOO APP ARHGAP17 ARHGAP5 ARHGEF28 ARL15 ARMC9 ATN1 ATOSA ATP2C1 BACE2 BAG3 BAIAP2L1 BAZ2B BLTP1 BMP6 BMX BRWD1 BSG C17orf67 C1orf21 CAMK2D CAP2 CARMIL1 CCN2 CCNY CCT4 CD55 CD93 CDH13 CDIN1 CEBPD CERS6 CERT1 CHCHD3 CHD1 CHORDC1 CMIP CNOT6L CNTNAP3B CREBRF CRIM1 CSMD1 CSNK1A1 CTNNAL1 CYRIB DACH1 DAPK1 DARS1 DENND11 DEPP1 DGKE DHFR DHRS3 DIPK2B DNAAF9 DNAJB1 DNAJB6 DOCK4 DOCK9 EDEM3 EEF2 EFNA5 FAT4 FBLIM1 FBN1 FGF2 FGFR1 FLOT2 FMNL2 FNDC3B FOXN3 FOXP1 FXR1 G3BP1 GAB1 GABPB1 GALNT15 GARRE1 GASK1B GHR GIPC2 GMDS GOLM2 GOLPH3 GPBP1 GPX3 GTF2I GUCY1A1 H3-3B HBB HERC2 HERC4 HIBCH HIF1A HP1BP3 HPRT1 HSD17B12 HSP90AA1 HSP90AB1 HSPA1A HSPA1B HSPA4 HSPA4L HSPB1 HSPD1 HSPE1-MOB4 HSPH1 HYCC2 ID3 IGF1R IGFBP3 IGFBP4 INO80D IQCJ-SCHIP1 IRF2BP2 ITGA5 ITGAV ITPRID2 ITSN2 JADE1 KANSL1 KCNJ2 KCTD12 KDM4C KTN1 LARS1 LEPR LHFPL2 LINGO1 LRCH1 LRRC32 LRRC37A3 LRRC8A LSM14A LTBP1 MACF1 MAGI1 MAGI3 MAMDC2 MAP3K11 MAP3K20 MARCHF6 MARCHF7 MARK3 MBNL1 MCTP1 MECOM MED13L MEIS2 MFAP3 MFHAS1 MIB1 MLLT3 MMP16 MOSMO MPDZ MRPS6 MRTFA MRTFB MSI2 MSN MT-ATP6 MT-CO1 MT-CO2 MT-CO3 MT-CYB MT-ND1 MT-ND2 MT-ND3 MT-ND4 MT-ND4L MT-ND5 MTURN MYOF MYRIP NAA16 NAA50 NALF1 NBEA NBEAL1 NEDD4 NEDD4L NFAT5 NFATC3 NFIA NFIB NFKBIA NIPBL NOVA1 NPAS2 NTN4 NUFIP2 OOEP OSBPL1A P4HA1 P4HB PAPOLA PAPSS2 PARD3 PARVB PAWR PCBP1 PDE3A PDE4D PDGFD PDLIM5 PDS5A PDS5B PHF10 PHIP PIK3CA PKP4 PLCG2 PLEKHA7 PLOD2 PLSCR4 PLXDC2 PNISR PPP2CB PPP3CA PRELID2 PRKAR1A PRKD1 PRRC2C PTAR1 PTGES3 PTMS QKI QSOX1 RALGAPA2 RASGEF1B RELCH RESF1 RFX3 RHOB RNF145 ROR1 RPGR RTN4 RYK SAMD12 SEPTIN11 SEPTIN7 SERPINH1 SESN3 SETBP1 SGIP1 SH3RF2 SIK3 SKIC3 SLC26A3 SLC27A6 SLC39A10 SMAD6 SNAP23 SNTG2 SNX3 SORBS1 SOX5 SPARC SRPK1 ST13 ST6GAL1 ST7 STEAP1B STIP1 SUGT1 SUZ12 SYT1 TAF15 TANC1 TASOR TASOR2 TCF4 TEAD1 THBS1 TJP1 TLE5 TMEM245 TMEM47 TMTC2 TOX TPTEP2-CSNK1E TSHZ1 TXNRD1 UBE2B UBE2H UGCG UVRAG WAC WDFY3 WNK1 WWP1 XPO5 ZCCHC2 ZFAND3 ZFP36L1 ZFP36L2 ZMYM4 ZNF638 ZNF83 ZNF90
Column: ACEL-25-e70288-s001.xlsx-Young_vs_Prepub_up_DEG-EDC_CLDN5

Genes (705): ABCA4 ABCD4 ABCG1 ABHD2 ABHD3 ACTN1 ACTN4 ADAMTS6 ADCY5 ADGRL4 ADNP AEBP2 AFAP1 AFAP1L1 AGFG1 AGFG2 AGPAT5 AHCTF1 AK3 ALDH1A1 ALPK3 AMBRA1 ANAPC1 ANAPC16 ANGPT2 ANKRD11 ANKRD12 ANKRD17 ANKRD50 ANO10 ANO2 ANTXR2 ANXA5 AOPEP APLP2 APOC1 APOD APOE APOO APP ARF1 ARHGAP12 ARHGAP29 ARHGAP5 ARHGEF12 ARID2 ARIH2 ARL15 ARL8B ARMC9 ARPP19 ARRDC2 ATF6 ATN1 ATOSA ATP11A ATP11C ATP2C1 ATP6V1C1 ATRX ATXN3 B3GNT5 B4GALT5 BACE2 BACH1 BAIAP2L1 BANP BCL2L11 BET1 BLCAP BLTP1 BMERB1 BNIP2 BNIP3L BRD10 BRWD1 BSG BTBD3 BTBD7 BZW2 C2CD3 C6orf62 CAB39 CABLES1 CACUL1 CADPS2 CALR CALU CAMK2D CAMSAP2 CANX CARHSP1 CATSPERB CAVIN1 CBFB CCDC102B CCDC88A CCDC92 CCN1 CCN2 CCNG2 CCNT2 CCT3 CCT4 CCT5 CD151 CDC42EP5 CDKL5 CDR2 CEACAM1 CEBPD CELF1 CEMIP2 CEP170 CERT1 CFAP97 CFL1 CHCHD2 CHCHD3 CHD7 CHORDC1 CLDN5 CLIP2 CMTM6 CNOT2 CNST CNTNAP3B COBLL1 COG5 COL19A1 COL4A5 COMT CORO1C CPEB3 CPNE8 CRADD CREBRF CREM CRIP2 CSNK1A1 CTDSP2 CTIF CUBN CYRIA CYTH1 DAZAP1 DCAF5 DCAF7 DDAH1 DGKH DHFR DIAPH2 DIP2C DIPK2B DNAAF9 DNAJB1 DNAJB6 DOCK4 DOCK9 DTX1 DYNC1I1 DYNC2I1 EDEM3 EDNRB EEF2 EEIG1 EFCAB14 EFEMP1 EGFL7 EGLN3 EHD2 EIF4E ELAPOR2 ELAVL1 ELK4 ELOVL5 ENO1 ENTREP1 EPB41 ERBIN ERG ERRFI1 EXOC5 EXOC6 FAM110B FAM120A FAM193B FAM222B FAM241A FANCC FAR1 FAR2 FBH1 FBXL7 FBXO28 FBXO7 FDX1 FHIP2A FLOT2 FMNL2 FNBP1L FOCAD FOXP2 FRMD4B FXR1 G3BP1 GAB1 GABARAPL1 GABPB1 GALNT1 GAPDH GARRE1 GBE1 GCNT2 GIPC2 GLIS3 GLRX3 GLS GMDS GNAI2 GNAQ GNAS GNB4 GNG12 GNG7 GNS GOLM2 GPM6A GPRC5B GRAPL GRN GSK3B GTF2F2 GTF2I H3-3A H3-3B HACD2 HBB HBP1 HDAC2 HECW2 HELZ HERC2 HERC4 HIF1A HIPK1 HIVEP2 HLA-E HMBOX1 HP1BP3 HSD17B12 HSP90AA1 HSP90AB1 HSPA1A HSPA1B HSPA4 HSPA5 HSPB1 HSPD1 HSPH1 HTRA1 HYAL2 HYCC1 HYCC2 IFNAR1 ILRUN INO80D INPP4B INTS6 IRAK2 ITGA1 ITGA5 ITGAV ITGB8 ITPRID2 ITPRIP ITSN2 IWS1 JUP KANSL1L KAT6A KBTBD11 KCMF1 KCTD12 KDM4C KDM5B KDM7A KHDRBS1 KHDRBS3 KIF2A KLF3 KLHL24 KLHL5 KLRD1 KPNA3 KPNA6 KRABD5 KTN1 L3MBTL3 LAMB2 LAMC1 LAMP1 LAPTM5 LARGE1 LARP1 LARP4 LBR LCORL LDB2 LHFPL2 LINGO1 LOX LPIN2 LRP4 LRRC1 LRRC37A3 LRRC8A LRRN2 LSM14A LTBP1 MACROH2A1 MAGI1 MAML2 MAN1A1 MAP3K11 MARCHF3 MARCHF5 MARCHF6 MARCHF7 MARCKS MARCKSL1 MARK1 MARK3 MARK4 MBNL1 MCTP1 MED10 MED4 MERTK METTL9 MFAP3 MGAT1 MGAT5 MIB1 MID1 MIGA1 MKLN1 MMP16 MMRN1 MPDZ MRPS6 MRTFA MRTFB MSL1 MSN MT-ATP6 MT-CO1 MT-CO2 MT-CO3 MT-CYB MT-ND1 MT-ND2 MT-ND3 MT-ND4 MT-ND4L MT-ND5 MTMR2 MYCBP2 MYO9B N4BP2L2 NAA50 NADK2 NAIP NALCN NALF1 NARF NBEAL1 NCKAP1 NCOA7 NDNF NECTIN3 NEDD4L NEK10 NEO1 NFAT5 NFIB NFKBIA NHSL1 NIPBL NOTCH1 NOVA2 NOX4 NPAS2 NPEPPS NPTN NR2C2 NR2F2 NRF1 NRG3 NRIP1 NSD2 NSF NTAN1 NTN4 NUFIP2 NUPR1 OOEP OSBP OSBPL3 OTUD4 P4HA1 P4HB PAFAH1B2 PAIP1 PANK2 PAPOLA PAPSS2 PARD3 PARD6G PAWR PCBP1 PCCA PCID2 PCLO PCMTD2 PDE4B PDE4D PDE8A PDHX PDPK1 PDPN PDS5A PELI2 PFN1 PGM2L1 PHACTR2 PHF3 PHIP PIK3CA PIM3 PKN1 PLCB1 PLCG2 PLEKHA7 PLOD2 PLSCR4 PNRC1 POLB PPFIBP1 PPHLN1 PPIA PPP1R9A PPP2R1A PPP2R5C PPP3CA PPP4R2 PPP6R3 PRICKLE1 PRKAA2 PRKAR1A PRKCE PRKG1 PROX1 PRRC2C PRRG4 PRXL2A PSAP PTAR1 PTBP1 PTBP2 PTCHD4 PTGES3 PTMS PTPRE PTPRK PUM2 PXN QKI RAB14 RAB18 RAB21 RABGAP1 RAC1 RAD23B RAI14 RALGAPA2 RASGEF1B RASGRP3 RASSF9 RC3H2 RCN2 REL RELCH RELN RESF1 RFC1 RGS12 RHOJ RIGI RMND5A RNF145 RNF217 RNF24 RO60 RPGR RREB1 RSF1 RYBP RYK S100A16 S1PR1 SANBR SASH1 SBNO1 SCAF4 SCN3A SCN3B SCYL2 SDC3 SDCBP SEC24B SEC61A1 SEM1 SEMA3A SEMA3D SEMA6A SEPHS1 SEPTIN10 SEPTIN11 SEPTIN7 SEPTIN9 SERF2 SERINC3 SERPING1 SERPINH1 SERTAD2 SESN1 SESN3 SESTD1 SGIP1 SGK3 SH3BGRL2 SH3D19 SIPA1L3 SKIC3 SLC16A7 SLC25A6 SLC26A3 SLC26A5 SLC30A7 SLC38A1 SLC38A2 SLC39A14 SLC40A1 SLC41A1 SMAD1 SMAD5 SMAD9 SMARCA2 SMARCAD1 SMARCC1 SMARCC2 SMC4 SMG1 SNAP23 SNCA SNCAIP SNX13 SNX25 SNX3 SNX9 SOCS2 SOCS5 SORBS1 SORBS2 SOX18 SOX4 SP3 SPARC SPOPL SPTBN1 SQSTM1 SRGAP2 SRGAP2B SRGAP2C SRPK2 ST13 ST3GAL6 STARD7 STEAP1B STIP1 STK32B STRN STX7 SUGT1 SUN2 SUPT20H SUZ12 SVIP SYNJ2 SYNM SYT1 TAF15 TAGLN TANC1 TAOK1 TAPBP TASOR TASOR2 TBC1D1 TBC1D15 TBC1D22B TBC1D4 TBC1D5 TBC1D8 TC2N TCEAL9 TCF12 TCF20 TCF4 TENT4B TFPI TGFB1 TGFB2 TGFBR3 TIAM2 TIE1 TIMP1 TIMP2 TJP1 TLE5 TLL1 TMBIM6 TMEM123 TMEM181 TMEM184B TMEM255B TMEM50A TMEM87B TMOD2 TMSB10 TMTC2 TNIK TOR1AIP2 TPP2 TPST2 TPTEP2-CSNK1E TRA2A TRAM1 TRIO TRIP11 TRIR TSHZ1 TSPAN12 TULP4 TUSC3 TXNRD1 UACA UBA3 UBAP2 UBE2B UBE2Z UBL3 UBQLN1 UGCG USP13 USP31 USP33 USP34 USP47 USP6NL UVRAG VAV3 VPS13C VPS37A VWF WAC WARS1 WASHC1 WNK1 WWTR1 XIAP XPO5 YTHDF2 YWHAG YY1 ZBTB1 ZBTB20 ZC3HAV1 ZCCHC2 ZDHHC17 ZEB1 ZFAND3 ZFHX3 ZFP36L1 ZFPM2 ZHX2 ZMYND11 ZNF273 ZNF292 ZNF407 ZNF638 ZNF706 ZNF800 ZNF90
Column: ACEL-25-e70288-s001.xlsx-Young_vs_Prepub_up_DEG-EDC_TFF3

Genes (391): ABLIM1 ACTB ACTG1 ACTN1 ADAMTS2 ADAMTS9 AEBP1 AEBP2 AFF1 AKT3 ALDH7A1 AMBRA1 ANAPC16 ANKRD10 ANKRD11 ANKRD12 ANTXR2 ANXA5 ANXA6 AOPEP AP3S1 APOC1 APOE APOO ARHGAP10 ARID1B ARID5B ARMC9 ARPC2 ATOSA ATP11B ATP5F1E ATP5MG BACE2 BAG2 BAIAP2L1 BEX3 BLTP1 BMERB1 BMPR1B BNIP3L BSDC1 BST2 BTF3 C11orf96 C1R C1S CACNA2D1 CACNB2 CACUL1 CALD1 CANX CAPZB CARMIL1 CBFB CBLB CCN1 CCN5 CCNI CCT4 CD81 CDC27 CEBPB CEBPD CELF2 CEP350 CERS6 CERT1 CFD CFH CHCHD2 CHCHD3 CHORDC1 CHRM3 CNBP CNN3 CNTN1 COL1A1 COL4A1 COL6A2 COXFA4 CPM CPSF6 CSNK1A1 CST3 CSTPP1 CTIF CTTN CUX1 CYP11A1 DAAM1 DAPK3 DCN DDAH1 DDIT4 DENND2B DENND5A DHFR DLG1 DLGAP1 DNAAF9 DNAJB6 DOP1A DYM DYNC1I1 DYNC2I1 DYNLL1 DYRK1A EBF1 ECPAS EEF1B2 EEF1D EEF2 EGLN1 EHBP1 ELL2 ENO1 EPS8 EVA1C FBH1 FBXO42 FDX1 FER FGD4 FGFR1 FGFR1OP2 FKBP5 FLNA FNDC3B FOSL2 FOXO1 FOXO3 FOXP1 FSTL1 FTH1 FTL FXR1 GAPDH GARRE1 GBE1 GLCCI1 GLIS3 GLUL GNB1 GOLM2 GPBP1 GRAMD2B GREB1 GRK5 GSTA1 GTF2I H2AC6 H3-3B HBB HERC2 HIF1A HIPK2 HIVEP2 HP1BP3 HSD17B12 HSD3B2 HSP90AA1 HSP90AB1 HSPA1A HSPA1B HSPA4 HSPB1 HSPH1 HTRA1 IGFBP4 IGFBP7 ILRUN IMMP2L INO80D INSR INTS6 IRAG1 IRS1 KAT6A KCNT2 KDM4C KHDRBS1 KPNB1 KTN1 LAMA2 LAPTM4A LGALS1 LINGO1 LONRF1 LPIN1 LPP LRP4 LRRC37A3 LSM14A MAMDC2 MAP4K3 MAP4K5 MAPK6 MARCHF6 MARCHF7 MARK3 MBNL1 MBNL2 MCAM MCC MCU MECOM MED13 MED13L MIB1 MID1 MINDY2 MITF MKLN1 MORF4L2 MRTFA MRTFB MSRB3 MT-ATP6 MT-CO1 MT-CO2 MT-CO3 MT-CYB MT-ND1 MT-ND2 MT-ND3 MT-ND4 MT-ND5 MT2A MYL12A MYL12B MYL6 MYL9 MYO1E MYOF N4BP2L2 NAP1L4 NAV3 NBEAL1 NFAT5 NIPBL NPEPPS NUCKS1 NUDT4 NUFIP2 OOEP OSBPL9 P4HA1 PABIR3 PACS1 PAIP2 PAPSS2 PARD3B PARG PARVA PAWR PCDH7 PCGF5 PDGFD PDLIM5 PDXDC1 PEBP1 PELI2 PIAS1 PICALM PIK3CA PIK3R1 PITPNB PLA2G5 PLCG2 PLEKHA7 PLOD2 PLXNA4 PODN PPARG PPIA PPP4R2 PPP6R3 PRKAR1A PRPS2 PSAP PSPC1 PTGES3 PTMS PWWP3B QKI RAB1A RAB2A RACK1 RAD21 RAD23B RAD51B RALGAPA1 RASGEF1B RBP1 RBPMS RESF1 RFTN1 RHOBTB3 RHOQ RLF RNF145 ROCK2 RSU1 S100A13 S100A6 SAMHD1 SBF2 SEPTIN11 SEPTIN7 SERF2 SERPINH1 SESN1 SETBP1 SH3PXD2B SIK3 SIMC1 SKIC3 SLC12A2 SLC25A17 SLC26A3 SLC38A2 SMARCA1 SMC5 SMG1 SMOC2 SMURF1 SNAP23 SNX3 SOS1 SPARC SPART SQSTM1 SREBF2 ST13 ST7 STAT5B STIM1 STX12 SUZ12 SYNE2 TAFA2 TAGLN TAOK1 TASOR TASOR2 TCEAL4 TCEAL9 TGFBR3 TIMP1 TMBIM6 TMOD1 TMSB10 TMSB4X TMTC1 TOM1L2 TPT1 TRA2A TRIO TRPM7 TULP4 TXNRD1 UBA52 UBB UBC UBE2B UBE2D3 USP15 USP3 USP32 USP53 VCL VIM VMP1 VPS29 WAC WASHC1 WIPF3 WNK3 WWC3 XPO5 YBX1 ZBTB16 ZBTB20 ZFAND3 ZFC3H1 ZFP36L1 ZMYM4 ZNF638 ZNF90 ZRANB1
Column: ACEL-25-e70288-s001.xlsx-Young_vs_Prepub_up_DEG-SMC_TAGLN

Genes (18): AOPEP APOO ATOSA DHFR H2AC6 MARCHF6 MRTFA MT-ATP6 MT-CO2 MT-CO3 MT-CYB MT-ND1 MT-ND2 MT-ND3 MT-ND4 MT-ND5 RASGEF1B TXNRD1
Column: ACEL-25-e70288-s001.xlsx-Young_vs_Prepub_up_DEG-EpiC_IGFBP6

Genes (66): AAK1 ANKRD44 AOPEP APOC1 APOE APOO ATOSA BAIAP2L1 BLTP1 CBLB CCND3 CELF2 CERT1 CHST11 CYRIB DHFR FKBP5 H2AC6 H3-3B HSP90AA1 HSPA1A HSPA1B HSPB1 HSPH1 IKZF1 LINGO1 MAML2 MARCHF6 MARCHF7 MBNL1 MRTFA MSN MT-ATP6 MT-CO1 MT-CO2 MT-CO3 MT-CYB MT-ND1 MT-ND2 MT-ND3 MT-ND4 MT-ND4L MT-ND5 NIBAN1 OOEP PARP8 PDE3B PIP4K2A PPP1R2 PTGES3 RASGEF1B RELCH RESF1 SEPTIN6 SEPTIN7 SEPTIN9 SKIC3 SLC26A3 SMAP2 STIP1 TASOR TASOR2 TLE5 TXNIP TXNRD1 ZC3HAV1
Column: ACEL-25-e70288-s001.xlsx-Young_vs_Prepub_up_DEG-T_CD2

Genes (343): ABHD3 ACER3 ACSL1 ACTB ACTG1 AFF1 AGFG1 AKAP13 ALCAM AMBRA1 ANAPC16 ANKRD12 ANKRD44 ANKS1A AOPEP AP1B1 AP2A2 APOC1 APOE APOO APP ARAP2 ARHGAP18 ARHGEF10L ARL4C ARPC5 ARSB ASAH1 ATF6 ATG7 ATOSA ATP6V1C1 BAIAP2L1 BLTP1 BLTP3B C1QA C1QB C1QC C3AR1 CCDC141 CCDC200 CD14 CD163 CD163L1 CD53 CD93 CEBPB CEBPD CELF2 CEMIP2 CEP170 CERT1 CFD CFL1 CHCHD3 CHKA CHORDC1 CHPT1 CHST11 CLTC CNTRL COLEC12 COLGALT1 COX4I1 COXFA4 CPEB4 CPM CPNE8 CR1 CREG1 CRYL1 CSGALNACT1 CST3 CTSA CTTNBP2 CYBA CYP11A1 CYRIA CYRIB CYTH1 DARS1 DDIT4 DHFR DHX34 DIP2B DNAAF9 DNAJB1 DNAJB6 DOCK11 DOCK2 DOP1B DPYD DTX2 EAF2 EDEM3 EEIG2 EIF4G3 ELF2 ELMO1 EMB ENO1 EYA2 F13A1 FAR2 FCGR2A FCHO2 FCHSD2 FDX1 FGD2 FGD3 FGD4 FKBP5 FMN1 FNIP2 FTL GAB3 GABPB1 GAPDH GCA GFOD1 GNAQ GOLM2 GPATCH2L GRB2 GRK3 GRN GSTA1 H3-3A H3-3B HBB HCLS1 HIF1A HSD17B12 HSD3B2 HSP90AA1 HSP90AB1 HSPA1A HSPA1B HSPB1 HSPH1 HYCC2 IDH1 IL2RA ILRUN INO80D IQGAP2 IRAK3 ITPR2 ITSN1 ITSN2 KCNE1 KDM4C KHDRBS2 KLHL6 KYNU LAPTM5 LDLRAD4 LGALS1 LILRB5 LIMD1 LINGO1 LRP4 LRRC37A3 LRRFIP1 LY96 LYVE1 MACROH2A1 MAFB MAN1A1 MAP2K1 MAP3K8 MARCHF1 MARCHF6 MARCHF7 MCTP1 MERTK MFSD1 MGAT1 MGAT5 MKLN1 MPHOSPH6 MPPED2 MR1 MRC1 MRTFA MS4A6A MT-ATP6 MT-CO1 MT-CO2 MT-CO3 MT-CYB MT-ND1 MT-ND2 MT-ND3 MT-ND4 MT-ND4L MT-ND5 MTSS1 MYO5A N4BP2L2 NAIP NBPF1 NHSL1 NIPBL NLK NPL NSF OGFRL1 OOEP PARP14 PDE4DIP PDGFC PDLIM5 PDPK1 PEBP1 PGS1 PHC2 PICALM PIK3IP1 PIK3R5 PIKFYVE PIP4K2A PLCG2 PLEKHA7 PLTP PLXND1 PPM1L PREX1 PRKAR1A PSAP PTEN PTGES3 QKI RAB1A RAB31 RASGEF1B RASSF2 RBM47 RBMS1 RBP1 RBPJ RCAN1 RCSD1 RELCH RESF1 RIN3 RNASE1 RNF13 RNF130 RNF144B RNF145 RNF149 ROCK1 S100A11 S100A13 S100A6 SAP30 SAT1 SDCBP SEC14L1 SELENOP SEPTIN11 SEPTIN7 SEPTIN9 SERF2 SESTD1 SGK3 SH3BP5 SHMT1 SHOC1 SIAH2 SIGLEC1 SKAP2 SKIC3 SLA SLC11A1 SLC11A2 SLC16A10 SLC1A3 SLC26A3 SLC2A13 SLC49A4 SLCO2B1 SLTM SMAP2 SMARCA2 SNAP23 SNX3 SPATS2L SPTLC3 SRGAP1 SRGAP2 SRGAP2B SRGAP2C SRGN SSH2 STAB1 STARD13 STEAP1B STX7 SUSD6 SUZ12 SYK TAFA2 TAOK3 TASOR TASOR2 TBC1D14 TBC1D2 TBXAS1 TET3 THBS1 THRB TIMP1 TLR2 TM6SF1 TMSB10 TNFRSF1A TNFRSF1B TNS3 TPK1 TPT1 TRPS1 TTYH3 TXK TXNRD1 TYROBP UBASH3B UBB UBXN2B UNC93B1 USP15 USP53 VAV3 VMP1 VSIG4 VTI1A WASHC1 WASHC4 WDFY3 XPO5 ZCCHC2 ZNF90
Column: ACEL-25-e70288-s001.xlsx-Young_vs_Prepub_up_DEG-Mac_CD163

Genes (30): AOPEP APOC1 APOE APOO BAIAP2L1 BLTP1 CCDC200 CDIN1 CRACD DENND2B H3-3B HSD3B2 HSP90AA1 IARS1 LRP4 MACROH2A1 MARCHF6 MARCHF7 MRTFA MRTFB MT-ND3 OOEP RASGEF1B SEPTIN10 SEPTIN11 SEPTIN7 SKIC3 TASOR TASOR2 WASHC1
Column: ACEL-25-e70288-s001.xlsx-Young_vs_Prepub_up_DEG-Cycling_MKI67

Genes (515): AAMDC ABCA10 ABCA5 ABI3BP ACACB ACSM1 ADAMTS9 AFF4 AGAP1 ALMS1 AMZ1 ANK2 ANKHD1 ANKRD26 ANKRD36 ANKRD36C ANKUB1 ANO6 AOPEP APPL2 ARF4 ARGLU1 ARIH1 ARMCX4 ARRDC3 ASB3 ATF7 ATF7IP2 ATG10 ATL2 ATOSA ATP1B1 ATP8B1 ATRNL1 ATXN3 ATXN7 AXL BAZ1A BBS9 BCL2L14 BICD1 BLTP1 BMERB1 BTAF1 BTD BTG2 C1QTNF7 CAB39L CACHD1 CALM2 CBR4 CC2D2A CCBE1 CCDC171 CCDC18 CCDC3 CCNL1 CD22 CDH11 CDON CEMIP CENPC CEP192 CEP95 CERT1 CGGBP1 CHD2 CHM CHN2 CIRBP CLASP2 CLNS1A CMIP CNKSR3 CNTNAP2 COA1 COX20 CPLANE1 CRLF3 CSNK1G1 CSRNP3 CSTPP1 CTDSPL2 CTNND1 CYSTM1 DDX24 DDX39B DDX3X DDX5 DECR1 DENND2A DENND2B DENND5B DENND6A DEPTOR DISC1 DLC1 DLG2 DNAAF9 DNAH14 DNAJC9 DNM3 DOCK9 DOK6 DPF3 DPH6 DRC9 DSE DYNC2I1 ECM2 EDNRA EFCAB13 EGR1 EHMT1 EIF1 EIF4A1 EIF4A3 ELMO1 EMC3 EML5 EMP2 ENOSF1 ENTREP1 ERC2 ERCC1 ERI2 ERICH1 ERRFI1 ESR1 ESR2 ESYT2 EVL EXT1 EYA4 FAM133B FAM193A FAM227B FAM228B FANCC FARP1 FBXL13 FBXL7 FBXO11 FCHSD2 FHOD3 FILIP1L FIP1L1 FLNB FNBP4 FNIP1 FOS FOSB FOXK2 FRMD3 FRMD4A FRMD4B FRY FSIP2 FUS FUT8 GALNT10 GASK1B GATA4 GCC2 GLI2 GLI3 GLRX GMPR GOLGA8B GOLM2 GPAT3 GPCPD1 GPSM2 H3-3B HGSNAT HMGN2 HMGN3 HNRNPA2B1 HNRNPDL HNRNPF HNRNPU HOOK2 HOOK3 HS2ST1 HSDL2 HSPA9 IER2 IFNGR2 IFRD1 IFT88 IGF1 IL1RAPL1 IL7 IQCN IQGAP1 IRF1 JAK1 JARID2 JMY JUN JUNB KALRN KAT6B KCNIP4 KCNMA1 KCNMB2 KCTD8 KDM3B KDM4B KIAA0319L KIAA0825 KIAA1217 KIF1B KLC1 KLF12 KLF2 KLF3 KLHDC8A KLHL23 KLHL28 LAMA4 LDB2 LGR4 LIMA1 LIMCH1 LMNA LOXL2 LRCH3 LRMDA LRRTM3 LUC7L2 LUC7L3 LYPLAL1 MACO1 MAK MAP3K2 MAPK8 MARCHF6 MARCHF7 MATR3 MAX MBTPS1 MCL1 METTL15 MGMT MIDN MIS18BP1 MLXIP MOB3B MRPS25 MRTFA MRTFB MSH3 MSH6 MTAP MTHFD1L MYH10 MYO1B NALF1 NARS2 NAV2 NCKAP5 NCOR2 NDEL1 NEBL NEK1 NFASC NFATC2 NFE2L2 NOTCH2 NPHP3 NPM1 NR3C1 NR3C2 NR4A1 NR4A2 NR4A3 NRG2 NRP1 NRP2 NSRP1 NSUN6 NUBPL NUDT3 NUP58 PABIR3 PABPC1 PAK1 PBRM1 PCDH11X PCED1B PCNX4 PDCD4 PDE5A PDGFRA PDGFRB PDLIM3 PDZD2 PEG3 PER1 PER3 PHACTR4 PITPNM2 PKN2 PLCE1 PLCL2 PLD1 PLEKHG1 PLPP1 PLXDC2 PLXNC1 PNN PNPLA8 POM121 PPIP5K2 PPP1CB PPP1R10 PPP1R12B PPP1R13B PPP1R9A PPP2R3A PPP4R3A PRMT2 PRMT9 PRSS23 PSIP1 PTCH2 PWWP3A PWWP3B R3HDM2 RAB11A RAB6A RABGEF1 RAD50 RALGAPA2 RANBP2 RAP1B RAPGEF6 RAPH1 RASA1 RASGRF2 RBFOX2 RBMS3 RBMX REL RERE RESF1 RFX2 RGS22 RHOXF1 RIGI RIN2 RNF111 RNF13 RNF169 RNF19A RNF213 RNPC3 ROBO2 RSRC2 RSRP1 RUFY3 SARNP SAT1 SCLT1 SCML1 SECISBP2 SENP7 SEPTIN11 SEPTIN2 SEPTIN7 SERINC5 SERP1 SERPINB6 SGCD SGCE SHISA6 SHOC1 SIPA1L2 SKI SKIC3 SKIL SLC16A9 SLC25A12 SLC2A3 SLC60A2 SLC6A6 SLF2 SMAD4 SMARCA5 SMG6 SMIM14 SMS SMYD3 SNED1 SNRNP70 SNX14 SNX29 SOD2 SP100 SPARCL1 SPATA13 SPECC1L SPG11 SPG7 SPTAN1 SRGAP3 SRPX2 SRRM1 SRRM2 SRSF10 SRSF11 SRSF3 SRSF5 SRSF7 SSBP3 STARD9 STAT1 STAT2 STAU2 STIM2 STK17A STK24 STK33 STX16 STXBP5L SUCLG2 SUGCT SUN1 SVIL SYAP1 SYT1 SYTL4 TAFA2 TANC2 TASOR TASOR2 TBC1D19 TBC1D22A TBC1D32 TBC1D4 TCF25 TET1 TET2 TFCP2 TFRC THUMPD1 TIPARP TMEM14B TMEM184C TMLHE TNXB TPM4 TRA2B TRERF1 TRIM33 TRMT11 TRPC6 TRRAP TSBP1 TSPAN5 TSPAN9 TSPYL2 TTC19 TTC8 TTN TUBA1A TVP23C UAP1 UBE2W UBR4 UBXN8 UPF2 USP36 USP37 USP9X VGLL4 VSTM4 WDPCP WDR45B WDR59 WSB1 XRCC6 XRRA1 YBX3 YEATS2 YME1L1 YTHDF3 YWHAZ ZBTB35 ZC3H12B ZC3H14 ZDBF2 ZFHX3 ZFP36 ZFYVE16 ZHX3 ZNF10 ZNF141 ZNF280D ZNF331 ZNF410 ZNF431 ZNF544 ZNF565 ZNF609 ZNF626 ZNF66 ZNF721 ZNF98 ZNRF1 ZRANB2 ZRANB3 ZSWIM6 ZZZ3
Column: ACEL-25-e70288-s001.xlsx-Young_vs_Prepub_down_DEG-SC_DCN

Paper: PMC12740089 (part 2 of 10)
